Paper: PMC8642677
Source: Rummagene, which extracts columns of genes from supplementary tables. Genes are given as human symbols even where the study used another organism, and not in the table's order.

Column: JCMM-25-10846.nxml--Gene
Caption: from the Raman Group 1 compared to those in the Raman Group 2 (Table **3**)  Differential expression of the six signature genes between Raman group 1 and Raman group 2 showing the significantly higher expression in Gp2 versus Gp1CPCFBIL6AQP9F13A1TFPI2
Genes (6): AQP9 CFB CP F13A1 IL6 TFPI2
